Gene lists read by software from the paper's tables and supplementary files (Rummagene). Names were converted to human gene symbols, whatever the organism studied; row order is not kept.

Genes (7): COXFA4L2, CTPS2, FASTKD2, MRPS2, MTHFD2, TAP1, TRMT61B
Column: v1.xml-Table_2-Ensembl_ID; v1.xml-Table_2-Genename

Paper: PMC4315763
